Gene lists read by software from the paper's tables and supplementary files (Rummagene). Names were converted to human gene symbols, whatever the organism studied; row order is not kept.

Genes (1488): SCFD1 CAPZA1 CMAS HIP1 RRP8 ASCC2 FSCN1 WDR5 IBTK APOBEC3C NME1 WTAP NHP2 H1-0 BCLAF1 RPS3 RPL14 SRRM1 RPS13 NSD3 CHD1L ZBTB25 SLC27A2 EMC1 COL5A1 USP7 TFAP2D CSNK2B HEATR1 MTPAP SYMPK HNRNPU CTNNB1 MED1 RAD21 RFC5 EIF3B CUL1 ZC3H15 OAS3 RBM10 NOC4L PALM2AKAP2 PMS2 FXR2 PHB2 SEC61B XIAP TUBB RPL27 DDX24 FXR1 FLOT2 SF3A2 EMG1 BASP1 KIF22 CEMIP2 KRT13 RBMX RFC4 TAF15 HDAC1 ATP5MF PHF6 NCBP3 CS MYEF2 XRCC1 SMCHD1 GPX8 RPS3A CYFIP1 PPP1R9B PHC2 KRT8 UFL1 RAP1A MVP PNPLA6 GAR1 VPS41 NOL6 ZNF24 NDUFA10 GTF2I TRIOBP TRA2A RAB11A GSN FRG1 ZNF609 RSRC2 NDUFS2 VASP SLC67A1 PPP1CC CHTF18 THYN1 RSL1D1 ACOT9 TRRAP RNGTT MOGS GTPBP4 SMARCAD1 FGF2 UGDH BTF3 SNRPB SNRPG TRIP4 S100A10 TMCO1 TANC2 TNS1 U2AF2 SF3A3 RPRD1B CD109 AGK PUM1 EHD4 EIF5AL1 ADAR PPP1R12A TUBA4A RPS27 PRXL2A HSP90AA1 EFTUD2 RBM28 SH3BP4 RPL37A EEF1D SSB HNRNPLL SRSF11 UTP3 ALDH18A1 RAB5C PNN CDC5L MYBBP1A ANXA5 TFAM ACOT13 HBB RAN ZFR DSTN NPLOC4 PRSS23 DPM1 PAK1IP1 DYNC1LI2 CCDC197 FHOD1 CYP24A1 GTF2E2 SCAF11 RPS20 CSTF2T C1QBP HSD17B4 CCT2 HDAC2 NDUFA6 HKDC1 INTS3 CCT4 TUBA1B XRCC6 EIF3G WDR3 PPFIBP1 PPIL4 RBM42 TMTC3 DARS1 POLR2A TFCP2 DOCK7 U2AF1 NBN SPCS1 LARP4 MAPRE1 AKR1C2 FOSL2 CENPV ASCC3 SNRPD2 ABCD3 PRPF40A SRSF4 PLD3 DIDO1 HNF4A TJP1 RCN1 MSH6 ARPC1B STT3B ACTR3 GNB4 GNL3 CEP89 DSG2 COPG1 DDB2 SCYL1 ALDOA EIF4A1 SMARCA5 DDX42 MAP2 PNPT1 PLCB3 LMNA NOLC1 CDK13 ARMC1 WEE1 AP2M1 SNRPA MEGF8 DSP RBM19 EMC3 DRG1 DDX49 CHD8 HMGA2 TERF2 MYL12B USP39 CSRP2 PWP2 ANAPC4 THRAP3 PSMA2 PQBP1 RPS12 RFC3 CEBPB NOB1 PLEKHA6 H2AZ2 CTNNBL1 PPP1R10 AATF KMT2A SHANK2 MACROH2A1 GIGYF2 GCN1 PARP1 CTTN ADAM22 DHX35 RPL38 DDX27 DNAJC10 SF3B3 MPRIP ZKSCAN1 RANBP2 CDC42 ENAH TMEM214 HNRNPA2B1 PRMT1 RPS11 YWHAZ KIFC3 HMGXB4 UTP14A FOXA1 MRPS12 ILF2 ZNF250 CD2BP2 NXF1 IQGAP2 CROCC NOP9 SRBD1 KRT2 RPN1 SUB1 SEPTIN11 SF3B6 NSMCE3 RPL5 TOP2B RBM15 ELAVL1 THOC5 KIF4A ITPR3 RBM27 ERBIN TASOR ACTR1A RAB35 METAP2 CSNK2A2 INTS13 CYFIP2 PAK4 MORC4 LENG8 UQCRC2 FAM78B RPLP1 ACTN1 PPIG SCCPDH ZNF148 SMC3 EIF2AK2 CEBPZ NIPSNAP1 CDC27 LTF HDGFL3 RPL19 NOP2 MKI67 ETF1 SSR1 EIF3F VPS45 ATXN2L WDR82 LIMCH1 EXOSC9 DDX50 HNRNPR ABCC2 UIMC1 IQGAP1 RPS4X MANF STOM RBMS2 FAU UBA52 AFDN CD44 PDLIM7 LPCAT4 ACAD9 CPSF4 RPL23A NAA40 DNM1 NOMO2 SAFB2 PDCD6 EPHA2 ARF6 ASPH SNW1 PLRG1 HP1BP3 TUFM CORO1C NPM1 S100A8 KRT16 AKAP17A SRRT AP2A1 CAPRIN1 LACTB XPO5 CSRP1 KPNA3 NOC2L RPL4 ARL6IP5 KTN1 RPL22L1 SNRPB2 RPL31 CHERP PTBP1 PGAM5 SMARCC2 COX6C PRKDC JUN SSR4 INF2 SLU7 KRT1 CNOT2 RPL30 PHAX KRT7 RPL23 ESYT1 RAB10 TEKT4 HNRNPDL HBS1L ERGIC1 TUBB3 MRE11 SMARCB1 EXD2 CIRBP TSPYL2 PARVB DNAJA1 PPP1CA SET IKBIP RFC1 SRPRA RHOG EIF3D TOP1 MSI2 GSDMA NEFM EPRS1 LRRC59 LARP1 ILF3 TPM3 GPRC5C RBM33 NSRP1 MGST2 DDX23 MKRN2 ZNF512B PTRH2 CDH1 MRPL45 GPATCH1 TCEA1 H1-10 RCN2 NUDT16L1 ATP5F1C MEN1 EIF3L RNPS1 ABCF2 HNRNPA3 SLC25A11 PRKRA ALDH1A1 JUNB RPL24 CNP CTCF ZNF638 RBM47 MSN STIM1 DDX1 AFG2A ARPC2 CCT6A TGM2 SERPINC1 LIG3 SUPT6H H3-7 AGPAT5 ATP5F1A PPARD HSD17B11 FMR1 CPT1A KRT14 WBP11 KANK2 SPEN ELMO1 HSPA1B U2SURP SERBP1 CHD2 RBM26 CPNE3 TNS3 ATP5PB STRBP HADH CDK11B GTF2E1 OCIAD1 STAT1 MSH2 LETM1 NDUFB4 TMPO KRR1 SP3 SFSWAP TRIM47 DHX36 NDUFA12 CDC42BPB EMD SPTAN1 SUGP2 INTS11 CSDE1 DIAPH3 DHX16 PPFIA1 TNFAIP2 YTHDC2 RBBP6 BHLHE40 PDLIM5 RPL10A RAC1 DDX18 SPCS2 FOCAD ATP2A2 DDX56 CDC23 OTUD4 NOP56 UPF1 KRAS PABPN1 HSPD1 RPS14 IMMT CCT3 UQCRC1 MYO1B ARRB2 CTNNA1 HK1 NOP58 FAM120A RPS9 RBM17 FUBP3 RBM7 TECR DDX39A TFRC GAPDH RPL18 PRPF38B AHNAK RTN4 PFKP RPL13 PAWR SF3B2 HMGA1 THOC3 KRT10 CCDC47 DIMT1 HSP90AB1 GTF2H2 ANXA6 UGT1A9 CACTIN NCBP1 DRC9 DAZAP1 RPL29 EHBP1 EIF4A3 RPS6 ANXA13 ARID1A YARS1 EMC4 ECH1 C19orf53 CHCHD3 SUMO3 TOR1AIP1 SLC25A13 DTNB NDUFS3 PLEKHA5 RBM14 KRT9 EMC2 UTP6 CNOT12 RBBP7 PLCB4 RAI14 POLR2C GLG1 NT5E PTK2 NDUFA9 SEMA3C MCU DDX6 EIF5B FIP1L1 PDS5B SRPK2 LUC7L RPS23 ALDH3B1 ZFP91 HNRNPH2 SRSF2 POLR2E LRPPRC HNRNPD VAPA HSD17B10 RIF1 RBM12B PURB SART3 SEC63 RBM3 PKP3 PSPC1 CENPB HSPA2 MYO3B FLNB CTNND1 H2AC20 MGST3 PSMD12 TERF2IP ARPC5L HMGB2 TRIP12 SRP54 CLASRP RALY TOX4 TPR YTHDF2 VDAC1 LSM12 CDH2 EIF4ENIF1 KRT72 CCNT1 MRRF HDAC6 FDXR GMPS WDR1 OCIAD2 EIF6 KRT5 MICU1 RFC2 RPL13A PRPF8 NCOA5 ZCCHC8 DBNL EHHADH LLGL2 IMP3 IWS1 NUCKS1 ERCC2 AIMP2 PRSS1 PPP2R1A RPLP0 EXOC4 SLTM EPN1 CSTF1 SMARCE1 YWHAE RNF213 LPCAT1 SNU13 PHC3 LANCL1 CPSF1 SAP18 NAT10 G6PD ORC5 TIAL1 ATAD1 MLEC GORASP1 PRDX1 EPS15L1 POP1 KHDRBS1 BUD31 XRCC5 VARS1 ERCC3 FN1 CALU CNOT3 USP10 RPS26 MECP2 EEF1G UBP1 NUDT21 SPCS3 PDIA3 HTATSF1 MCM7 CBX1 ABHD12 NOC3L KHSRP HLTF VIM GGH RPSA FUS GNPNAT1 PARN TRAM1 DLST THOC6 POLDIP3 CSTF2 APEX1 SNRPA1 PAF1 CAPN1 DNAJC1 SMAD3 NDUFS4 GOLGA2 PSIP1 PIP EXOC2 PACS1 ZC3HAV1 LPP PSMD4 RPL7 SLC25A6 NACA S100A4 WDR33 VEZF1 CHTOP HNRNPK ABCF1 ZNF384 TMED10 GPX1 HMGB3 YLPM1 FNDC3A INTS6 IGF2BP2 EWSR1 EIF4E2 EIF2S2 SNRPE EEF1B2 MAP4K4 RIOX2 TIA1 AHCTF1 DNAJC9 MYO1C TRMT10C SRSF5 HSPA9 CYCS KPNA2 LARP4B HIC2 KIF2A DYNC1H1 ITGB4 SRSF1 RPL27A VRK2 C1orf35 CFAP20 KPNA1 NDUFV1 CAPZB PRPF6 RALYL NR3C1 SIPA1L3 ILK SRSF6 LMNB2 TUBB4B ALKBH5 NUP155 BRIX1 DECR2 YBX3 CRAT MIDEAS SEC61A1 CNOT9 YWHAB ITSN2 SF3B1 RPL21 DNAJB1 MID1 RPS15A CCAR2 NOP14 ABCC3 MYH9 SEPTIN10 GNAS KLF5 QPCTL NRF1 LYAR STON2 IGF2BP1 KRT79 PRP4K LPGAT1 RPS2 ALDOC TAOK1 GTF2H1 YWHAG RTF2 NFIC MPG TSLIG2 DEK DDB1 SF3B4 CSK LUC7L2 GOLGB1 PABPC1 YTHDF1 TMED7 SART1 XPC NTHL1 TPM1 PCBP1 TMEM41B ZC3H18 BMI1 RBMS1 ATXN2 ZNF350 SNRNP40 EIF3J SPTY2D1 WDR36 API5 SPATS2L SUPT5H RRAS MTREX PINX1 INTS4 IGF2BP3 EBNA1BP2 GLUD1 LMNB1 MATR3 IK STAU1 SLC25A3 RPL18A ANXA1 ACTR2 MGST1 MAFF INPP4A NGDN RBFOX2 OSBPL8 EIF4B CD2AP TCOF1 TMOD3 TBL2 TOP2A RUVBL2 ANAPC7 AIFM1 SEC24C SRRM2 RBM4B SLC25A5 POF1B ACLY NDUFA13 RAB13 ESYT2 GOLIM4 RPL34 PYCR2 CBX8 EXOSC2 DCD EIF4A2 CKAP4 ADD3 CALML3 ACTB ZNF326 JUP RSU1 XRN2 SND1 AGPS EEF1A1 SELENOH LSG1 ALDH3A2 NUMA1 RPS6KB2 PRPF4 ABLIM1 SNRPD1 KRT19 POLR1G HNRNPM LUC7L3 CAST PHB1 RACK1 TCP1 FTSJ3 CORO1B PPP1CB CCT7 TMED9 BYSL WASHC4 ARPC4 AP2S1 SFPQ RPS8 ZC3H4 ZNF451 ACAT1 EEF2 DNM2 RBM4 RCOR1 SEC11A NOL11 ZBTB43 PRRC2A RPL26 CSTF3 MCTS1 KRT6A FOXJ3 NCOR2 MCM3 RPL3 CHD4 TUBB6 SRP9 SF1 ANXA2 THOC2 SEPTIN9 ACACA PICALM SNTB2 PCID2 TNRC6A SCAF4 CPEB4 APOOL PDS5A HNRNPC NKRF RBMX2 PLEKHA7 CAVIN1 RSRC1 PKP4 NPM3 FLG2 RPS15 TRIM56 DBN1 PPIB DDX46 SRP72 PPAN GNAI3 RPS10 SNRPD3 SSRP1 ACTBL2 CUX2 SRFBP1 CNN3 SERPINH1 G3BP2 CUX1 DOCK5 XPO1 CANX RPS7 RBM25 EIF3A RPL15 ARPC3 VDAC2 H2BC21 DNTTIP1 SIM2 SARNP CPSF3 GLYR1 POLR1A SEC24B ATP1B1 ALDH3A1 SSBP1 CDK7 DDRGK1 H1-5 MAP7 CHD1 HMOX1 EHD2 CCDC80 SNX9 RPL7A QKI MPHOSPH10 EXOSC6 ENO1 EIF3E TRIM25 GNAI2 MYO18A PACSIN2 NDUFS7 RDX DHX30 CSNK1A1 MYL6 CYP2S1 CELF1 DHX37 KRTCAP2 ADD1 ZFX SRPK1 AKR1B10 PCBP2 HACD3 NCKAP1 CDK5RAP3 HNRNPUL1 SMNDC1 ASH2L CCDC124 FARSA HNRNPUL2 HNRNPA0 PSMA4 RPL6 RNF40 VCP VDAC3 EEF1A2 RPA1 DDX47 UTS2 DDX3X MTCH1 ARPC5 MRPL11 PPHLN1 SNRNP200 TBL3 TMEM33 DHX9 HNRNPH3 NME2 BAZ2A HBA1 GNL3L CHLSN NOL10 CALR FKBP3 PURA DKC1 GTF3C3 ATP5PO RPN2 IMPDH2 RTRAF RPS28 MT-CO2 HCFC1 PTBP3 KDM1A ORC2 DDX21 ESF1 YTHDF3 RBBP4 PRPF19 RALB CPM NKAP RPL17 RMDN3 MYO15B MAGT1 NQO1 SRSF3 NSUN5 SLC3A2 MTX2 NTPCR DBT PGK1 SF3A1 SMC1A SRP14 NMT1 CDC73 STAG2 LARS1 MSH3 TSLIG3B FLNA RPS19 SACS SUGP1 ANP32B YTHDC1 TGFBI S100A9 NUCLEOLIN HADHA CNOT1 MRPS7 ACSL3 BICC1 EIF3I AKAP8L PRPF3 PPP2CB OSTC NFIA TXN MDC1 TLN1 MTDH UACA LEMD2 EIF4G1 ERC1 TIGD2 FEN1 ZNF281 FBL CKAP5 SPTBN1 KPNB1 SEPTIN7 HMGB1 CSE1L SKIC2 MAP4 TPM4 MTX1 AKAP8 HDLBP PDCD4 TRIM28 SCRIB SMARCA1 SNRPF FARSB RNMT NELFCD MAP1B FNDC3B CLPTM1L HNRNPAB KRT85 LMO7 HNRNPL SQOR CLTC MBNL2 SMC4 BAZ1A NR0B1 GATA6 HSPA5 RAB15 UBAP2 RPS24 RPP30 LDHA PDCD11 RPS17 RNF2 EXOC7 PRMT5 NUMB NAP1L1 QARS1 LIMS1 UTP20 AHNAK2 TCERG1 TUBG1 PRDX4 RBM15B AFG3L2 TSLIG3A ACTL6A ACIN1 TP53BP1 EXOSC10 CAND1 ATP5F1B AP2B1 SUN2 RTCB CPSF6 AP2A2 ABLIM3 PAM16 PPIA HNRNPF PNISR NDUFS1 ACTA1 PHLDB2 G3BP1 ZRANB2 RPRD2 DDX39B SEC61G CWC25 PTGES3 TAF2 AGR2 RPL9 RPL10 SRP68 SEPTIN2 CCAR1 HOXB8 RCC1 PLS1 PRPF31 CCT5 SYNCRIP LSM2 PFN1 GPI MYH10 HDGF EIF2S1 NDUFA11 RPS5 UBTF PSMC1 NDUFA5 EXOC6B NONO RARS1 RPL35A EIF3CL NDUFB10 NFIB CPSF7 RPL11 PDLIM1 PDAP1 H2BC18 RPS16 COX4I1 COPA MISP PRRC2C CARS1 FLOT1 RBM5 KPNA4 RAI1 USP6NL CBX4 HSPA8 MRPS35 BAIAP2L1 RAD50 BUB3 UFD1 ZNF579 CLINT1 PA2G4 CFL1 ARL6IP4 SAFB SMU1 PALLD H4C1 NSUN2 CPSF2 MRPS22 RPS25 LRWD1 PUF60 CORO2A CCT8 MYADM LSM4 CBX3 DECR1 CYB5R1 RPS21 CEPT1 SAMD1 SRSF10 RRBP1 SLC25A1 OPA1 MDH2 TSR1 RPLP2 TPI1 DDX17 CYC1 HADHB RRP12 EIF2S3 SRSF9 SGPL1 LBR BMS1 DHX15 DDX5 TEAD1 MARS1 DNAJA2 PCNP PKM ALB RPL12 IARS1 TADA2B MICU2 USP3 EIF5 CAV2 PABPC4 PDIA6 RPL22 ALYREF CSNK2A1 RCC2 DDX52 RBM45 PRPF38A CAVIN2 NDUFB3 HDGFL2 RPL32 KDM1B MFAP1 YWHAQ H1-2 TRIM4 HNRNPA1 ZCCHC9 NUFIP2 RPL36 KRT78 PPIL2 CAV1 PCF11 GTF2F2 RUVBL1 KNOP1 SRSF7 SLC25A4 SRC UBAP2L JAK1 LDHB INO80 PRKAA1 APMAP RNFT2 UTP4 ZNF292 P4HB BPTF PHF3 CNTN1 PAXBP1 CTSD ZNF207 MRPS34 ACADVL SUPT16H IMP4 EHD1 TKT RBM6 DHX38 CALD1 HNRNPH1 PACSIN3 PLOD2 MOV10 KRT18 CMSS1 AKR1C3 PARP9 MTHFD1 PLEC RPS18 SLC2A1 SLC16A3 PUM2 RECQL DDOST GULP1 TRA2B RPL8 HSD17B12 RBM8A S100A13 PGD TARDBP MYOF POLR2B DYNC1LI1 ANKLE2 IFI16 OGDH EPS8 SLFN5 BSG ANXA4 FUBP1 EIF4E TMEM43 ACTN4 DDX41 RBM39 SNRNP70 RRP1B ATAD3B ABCC1 EZR RPL35 MAZ MYO1E NAA15 ERMP1 PRCC PYCR1 ZNF787
Column: pone.0298295.s004.xlsx-Sheet1-Unnamed_2

Genes (1626): MIDEAS MCU SCFD1 LSM12 API5 DDB2 DNTTIP1 CD44 KRT78 RFC3 EMC3 TMED9 ACIN1 SPTY2D1 HKDC1 PTCD3 PLD3 KRT1 LSM14A MYO1C IGF2R PTK2 POR EEF2 ZNF148 APEX1 TCF7 RBMXL1 ECH1 DDX56 POP1 GNAI3 RNF20 FHOD1 NCBP3 RRBP1 ABCC3 CTNNB1 HNF4A CNP RPL31 ORC2 EEF1A1 DDX24 NAT10 ANP32B RRP8 NBN PRKRA ZCCHC9 KHK RBM12B PNPT1 KPNA3 ATAD3A ARHGAP12 EEF1A2 RPL10 SEC22B KRT18 SRSF6 TRRAP MID1 SMC1A DNAJB1 RBM15B YTHDF2 FDXR AP2A2 EIF2S2 TMED7 ZNF350 AGR2 ACTR5 ILF2 RPTOR CAD MRPL11 NUCKS1 BAZ1A EIF4ENIF1 FTSJ3 ACOT9 HSP90B1 STOM MTARC2 XRN2 FAM120A RPS16 RAB14 NMT1 BRD3 ASCC2 RSRC1 STRBP PSMD12 HARS1 SART1 SOAT1 HNRNPLL AGO2 H1-2 CALD1 PES1 H2AC20 KRT2 XAB2 RREB1 UGT1A9 RBM15 NGDN S100A13 HDGFL3 LRRFIP2 CYFIP1 MPRIP KRT5 DIS3 ACAT1 ALDH3A1 MCTS1 GAR1 IMP4 VCP ALDH18A1 LMNB1 CBX3 EPHA2 KRT14 PRMT5 FKBP3 ZNF787 EIF2S3 CCT5 TCOF1 TOP1 HLTF DYNC1H1 NPLOC4 SFPQ MT-ND2 ABCF2 HDGFL2 RBM17 GNL2 ACTB DBNL TMEM230 NOP58 DAZAP1 PDK3 CDK11B TUSC3 UFL1 CHTOP PDS5A GPX8 DNAJC10 ENO1 CHERP PURA PYCR1 PECR PRSS23 XRN1 QKI NDUFB3 TADA2B USP39 TRIM28 MACROH2A1 ERCC3 NOP2 DBN1 MATR3 SNX9 DDX52 SAFB2 PA2G4 MT-CO2 EIF3B TNFAIP2 RPL5 TSLIG3A GTF2F2 PRPF40A DEK CSNK1D ELMO1 TSPYL2 LMNA ARPC4 KDM1A PQBP1 RUVBL2 FLNA INTS3 CDH2 TOP2A EHHADH TPM4 CALM3 RPSA DDX55 HNRNPH3 TIA1 KRT80 PLEKHA5 PNPLA6 SLC22A3 DKC1 CTNNA1 KPNB1 LRPPRC HNRNPUL1 TSR1 RPLP0 CBX4 SSR1 ZBED1 MTREX RPLP2 CLASRP ABCF1 TRA2A CNOT1 SYNPO PSMD11 KRT17 YBX3 SNRNP70 CWC25 GNA12 TARS2 HSD17B10 NSUN2 MAZ SRC RPL37A CHLSN ALDH3A2 MLEC KDM1B CD109 H1-10 SMARCA5 U2SURP DDB1 ARPC5 TPR PRPF4 EIF5A SNRPC H2BC18 BPTF GPKOW DDX41 ACACA PIKFYVE RRP12 HSD17B12 PPARD PPP1R10 SPEN EIF4E2 RAI1 OCIAD1 SNRPD2 RBM27 TMA16 TCEA1 SLC4A1AP SGPL1 DNAJB4 NR2C2 PHLDB2 MOGS MAGT1 RPL6 DHX8 PPIB NTHL1 SLC25A3 FARSB SND1 UGDH LUC7L3 PTRH2 KHSRP KRR1 GNL3 TNS1 TAOK1 TFAM ERCC5 RPN2 SUMO1 EFHD1 RBM45 TJP1 ENAH CDC23 ALDOC MAFG LRRC59 RDX TXN RRP1B YTHDF3 MYO1B IGF2BP3 RBBP7 PDIA4 RNMT SRSF5 CPNE4 SUPT16H HBB POLDIP3 SLC25A1 RPS9 ATP1B1 KRT85 RBM47 PPP2R1A FXR1 TNRC6A HACD3 FLG2 ELAVL1 MSH2 LSM4 COPG1 SLC25A19 SMC5 GATAD2A RALB MYH9 AGPS KHDRBS3 CPSF1 SNRNP200 CHCHD3 PARP1 EEF1G CSTF2 GCN1 BRIX1 RPL36 NUCLEOLIN RBM39 PARVB SUB1 RBM4B G6PD EIF4A2 SRP54 ACTN1 ACTL6A INTS14 PABPN1 PAM16 SF3B1 CUL1 ADAR TRIP4 MAP7 EIF4A3 CCAR1 SLC25A5 CIRBP DSG1 RAB33B UPF1 ASPH TRAM1 SLC25A6 DNAJC1 RPS11 NOC3L TUBB2A SUGP2 ADD1 AFDN ITSN2 NFRKB RCOR1 GOLGB1 MED12 MCM5 ALKBH5 HMG20B RTCB DSC1 SRPRB ANXA6 CEBPB SERPINB4 SET LDHA PON2 UTP14A MGST1 PDLIM7 CNOT9 CPM EIF3CL RPS24 DDX17 SCAF11 RBBP6 DNMT1 HNRNPM HP1BP3 STEEP1 HNRNPL FLOT2 MYL6 EIF4H PSMA4 PWP2 DNM3 PHF3 AKAP1 FECH G3BP1 NCBP1 S100A7 MYO15B POLR2E CKAP5 TASOR DYNC1LI2 SNX33 KRT7 CPT1A IQGAP1 LSG1 RAB11A SMN1 PLCB4 PSIP1 INTS13 RPL34 CCT7 NCKAP1 RER1 LDHB RBM10 DHX30 PDLIM5 CNTN5 SNRPD1 SPCS3 PRCC OCIAD2 SIPA1L3 SHANK2 ZC3HAV1 EMC4 PIP CKAP4 FEN1 RPL35A TRIOBP DAD1 EXOC3 ACLY KHDRBS1 CSNK2A2 PPP1CC ZNF691 LPP ANP32E FARSA BCKDHA GALNT2 CCDC124 SAP130 SF3A2 MFAP1 CORO2A RETSAT SLC16A3 MAPRE1 CLTC TENT2 CSRP1 ZC3H18 MCM3 GTF2I PABPC4 RERE AATF SLC27A4 AGPAT5 KATNAL1 ARL6IP5 DDX27 PLEKHA6 FAM78B CAPRIN1 MAP1LC3A LENG8 MYBBP1A TUBB SRRM2 LARP4 MYEF2 EPRS1 RAD21 SNU13 RPP25L LBR CAVIN1 EWSR1 DENR HMGA1 CSTF2T SMU1 ACTR1A ZNF638 RBMS2 DIMT1 HADHA SMARCB1 TMEM43 TOX4 XRCC5 RPL4 RAN NHP2 MICAL3 DDX39B FOXA1 BAIAP2L1 ATP5MF CORO1C CAVIN2 TMOD3 NELFCD SELENOH ZNF326 EMC1 WDR36 KANK2 TLN1 BZW2 KIF2A EEF1D STON2 ILF3 GTF2E2 TGFBI GTF2E1 TUBA1B SERPINC1 NDUFC2 CENPV IMMT SRPRA MOV10 ABCC1 NOL6 NUFIP2 MAFF H2AZ2 SETD2 MRE11 ANAPC7 DDX42 CTBP2 ACADVL GLUD1 SEPTIN10 U2AF1 SRRT FSCN1 CGGBP1 BUB3 LANCL1 HCFC1 PPHLN1 BAZ1B SDC1 GIGYF2 EXOSC9 HSD17B4 YWHAB SHH INTS4 HNRNPH1 SNRPF ASCC3 GATA6 SSRP1 MSH6 CHD1L PURB ATP5F1B FNDC3B ACOT13 SPATS2L SNRNP40 RBFOX2 FMR1 DDX46 LARS1 NME2 YLPM1 UQCRC2 SF3B4 TMCO1 HDAC1 GALR2 PLS3 TUBB4B NELFE RRP7A PRP4K USP21 HNRNPC SH3KBP1 CDC42BPB ILK EXOSC2 KLF5 CLPX ARF6 PHC3 DHX9 PCF11 PCBP2 SRSF1 CACTIN PGK1 MARS1 EPS15L1 ALDH1A1 RFC5 HSPA1B CCAR2 CSTF1 NIPSNAP1 ESYT1 RPL9 SNRPE ARF3 UACA CDK5RAP3 MYO18A NOC2L GTPBP4 EIF3M NDUFS3 ZC3H4 MECP2 PFKP FBL RPL3 CANX DNM1 PPIA EIF2AK2 RCC2 IRF2BP2 TGM2 SAMD1 TUBA4A TOP3A SLC27A2 SLC25A11 MRPS7 NCOR2 IMP3 PPP1R9B TBL3 MAP7D1 ZMYM4 RPS7 LUC7L UBTF DCD ZNF512 PLCB3 NDUFA5 DSTN SSB MGST2 HIC2 NDUFS4 HSP90AB1 RAD50 PRDX1 PTPN1 AFG3L2 TERF2 CENPB PHF2 DDX47 EIF2S1 DHX16 JUN HNRNPU AP2M1 CRAT LCN1 SMARCA1 TPI1 RPL26 S100A9 RFC2 TFAP2B PICALM FN1 ETF1 NKAP CSNK1A1 MAP2 SH3BP4 ZFC3H1 LIG3 UBP1 FKBP8 ANXA4 WDR33 RPL7A SMAD3 CAMK2D APOBEC3C HSPA4 EDC4 ZNF451 RBM3 AP3B1 YWHAZ FLOT1 EIF5 ERBIN HMGB2 POLR1G ALB RPL24 LAMB3 ANK3 IMPDH2 UQCRQ ARL6IP4 TMPO PSPC1 RPS14 CLK2 TXNIP SF3A3 RPS19BP1 ALDOA SUPT6H RBBP4 RPL12 STT3B ERMP1 ECI2 EIF2A TKT PELO RBM42 CNOT2 SPCS1 KIF16B HMGB3 TMEM109 AZGP1 CDC5L GLIPR2 RHOG NDUFA9 CPSF6 PRPF39 SRFBP1 LARP4B STRAP NPM1 TFCP2 SEC61A1 NOMO2 RPL17 PLGRKT DYNC1I2 EFTUD2 SART3 AP2A1 HNRNPA0 BRD4 HK1 TRIP12 CSRP2 RPS4X MED23 PHB2 NSD3 CCT6A ZG16B PTBP1 KRT79 XPC S100A16 DDX39A EPS8 CCDC137 SYMPK MTCH1 FAF2 PACS1 EXOC6B H1-3 AP2B1 EIF3A DNAJA3 GRB7 SUPT5H RCN1 PGAM5 SMARCE1 INPP5K RTN4 TRIM4 RPL27A RPS15 DDX3Y PKP3 DSP TUFM NCBP2 PDIA6 SRP9 RPL14 TUBA1C SARNP DDX18 TNS3 SNRPG RB1 EIF4G1 MYOF NCAPD2 CMAS DOCK5 H2BC21 HACD2 EEF1B2 PRPF38B ZNF8 TMEM97 SRSF7 UTP20 COX7A2 BMI1 FGF2 PFDN2 ARPC5L FLII PHF23 CNOT12 RPL13 SFSWAP THEM6 DPM1 THYN1 MRPS12 CDC16 ARHGAP5 NIBAN2 HSP90AA1 RNF40 PHC2 HDLBP NR0B1 GTF2H1 RPS12 SLU7 CYP24A1 RBM8A TRIM25 CFAP20 SF1 SMC4 APP EIF3I HSPG2 LYAR POLR2B RPS5 CYP2S1 CEP170 CARS1 PPIL3 KPNA1 H4C1 TP53BP1 NPM3 FUBP3 IK MTA1 PARN ACTR2 SUN2 SF3A1 DHX38 RBM28 CDC73 ARPC3 SLC25A4 USF2 FXR2 NDUFS7 ACTN4 DDX6 TRIP6 RTRAF WASHC4 EMC7 THRAP3 CASK LASP1 SEC61B SRSF10 CAPZB SMNDC1 NACA RPL18 TMEM205 NOP9 MYL12B MISP EXOC2 GTF3C2 PDS5B UTP3 RBM26 LAMC1 NSMCE3 RAP1A TANC2 ATP5PO NUMA1 ESYT2 VPS39 TARDBP MAP4 EIF3F DARS2 NFIA EIF3J MDH2 HNRNPDL DDX23 AHCTF1 RPS3 SRSF2 SEC24C PRSS1 YTHDC1 ACTBL2 DMTN NUP93 DDX21 CAPZA2 FOSL2 ACTA1 CDH1 TMED10 RPS17 CPSF3 TAF6 INTS1 SMARCA2 YME1L1 RBM4 RGPD5 RBM7 EPN1 POLR1E KRT6A POLR2A FUS BASP1 XRCC6 WDR5 NKRF CEMIP2 SNRPB2 ASH2L HDAC2 HMBOX1 MKI67 ALYREF SRP72 RANBP2 MAP1B RAB10 RPS25 ARID1B MYO1E RSU1 EMG1 MORC4 PREB HNRNPH2 KRT9 LETM1 NUP155 PPIL4 TUBG1 HNRNPA2B1 COX6C TRIM41 C1QBP HBS1L CCT2 LARP1 TCP1 NOP56 EMD CYC1 COX4I1 RBM14 YWHAQ RPS28 THOC1 ESF1 ATP2A2 SSR3 NTPCR EIF5B MRPS28 RNPS1 WRN SQOR TPM1 SF3B2 CAV1 KDM2B FAU YARS1 CNTN1 CSNK2B RPL27 ABLIM3 ZNF592 KNOP1 RAB5C SYNCRIP SF3B6 RPL29 HNRNPF PLEC CHD2 PUM1 CTCF MTHFD1 KRT8 ZC3H11A GTF3C1 LLGL2 EIF4G2 SEC63 QPCTL SSBP1 SIM2 VPS45 DHX37 PALLD NSUN5 EIF3H DHX36 EXOSC4 HMGB1 SEPTIN9 CMSS1 GNB4 GPC6 UQCRC1 NOP14 RCC1 FUBP1 EXD2 PPP2CB STX5 NOLC1 PKM CAPZA1 RNF2 CUX1 ANKLE2 HTATSF1 ACSL3 RRAS TCERG1 LIMCH1 FOXJ3 SKIC8 NOB1 KPNA2 ERGIC1 SEC23A YBX1 HNRNPA1 KDM2A RPL21 STAG1 ZNF579 ZGPAT HRNR EIF3D PLRG1 TXNRD1 STT3A PSMC2 RAI14 ABCC2 RPL11 SRRM1 PRPF6 POLR2H ATP5F1C RPN1 PFN1 FIP1L1 MRPS22 EXOC7 PCLO CEBPZ RAVER1 CTTN SKIC3 RIF1 LMNB2 RPS13 CHD4 UBAP2L CDK12 RPS20 SPCS2 PPIL2 RGL2 SRP68 ORC3 NME1 RBMX2 TMEM214 ABCE1 ABLIM1 PTBP3 PNISR SAMD4B MAGOH MAFK OSBPL8 EPS15 PMS2 OTUD4 JUNB KEAP1 RPL19 ERCC2 PRPF19 GOLGA2 GSN RPL32 GDI1 KTN1 MSH3 EHD2 RUVBL1 CISD1 CCT4 RPL22 CCNK HBP1 CREB1 NCOA5 MESD NDUFA12 PPIG TSSK4 AUP1 OXA1L TRAP1 RALY TAF15 GSDMA SERBP1 ITCH HNRNPD RPRD1A AHNAK CHD1 CFL1 TRMT1L NOL11 NONO CTNNBL1 RPS21 NUDT21 LPCAT4 RPL23 CHMP1A SUFU PPFIBP1 RPL8 DDX1 EIF3L RPS2 STAU1 HEATR1 WDR82 TFIP11 RO60 RPL10A RPA1 DSG2 SNRPB RPL15 ARID1A RUNX1 DDX5 ERC1 WDR3 DIDO1 BMS1 PLCD3 PDIA3 CCT8 H3-7 RPL35 RBBP5 NFIC EXOSC5 MSN WDR75 BICC1 RPS23 SEC11A CAST NDUFB10 NQO1 QARS1 CALU PTGES3 RAC1 SAP30BP YWHAG TRA2B PDAP1 CETN2 XRCC1 S100A8 PDCD11 RCN2 ELF3 VDAC2 HSPA5 SPTAN1 RAB13 RBM5 GULP1 CUX2 CSNK2A1 NUMB RRP15 DHX15 CTSD SRP14 CNN3 HMOX1 GCC2 TSLIG2 IKBIP GRAMD1A TRMT10C FKBP11 TEAD1 NAP1L1 PUF60 CSDE1 SNRPA SEPTIN11 NDUFV1 ZNF384 ATAD1 GLG1 RPS6 CTNND1 JAK1 EMC2 TRMT2A PLOD2 MPHOSPH10 FBLL1 CDKN2AIP RPS27 WDR59 RPS8 TIAL1 MYH10 U2AF2 HSPA8 HNRNPAB RPS10 AHNAK2 KRT19 PAF1 DLST ZNF362 EIF1AX SPTBN1 ZFX RPS15A DECR2 CYFIP2 ZFR PAK4 RECQL NOC4L AKR1C2 SLTM CCNT1 BHLHE40 LEMD3 VAPA DDRGK1 SRSF3 DNAJA2 LRWD1 S100A4 ACTR3 SNW1 VDAC3 CBX5 VARS1 SCRIB IQGAP2 CPSF4 TPM3 CROCC PHB1 CCDC47 KRT10 RPL7 NOSIP HSD17B11 STIM1 HADHB DRG1 SMC2 JRKL DNAJC9 RBM33 SCYL1 DRAP1 RFC1 JUP CLK4 PGD ALDH3B1 HSPD1 ABCD3 DHX57 CYCS VEZF1 SNTB2 RPS19 YTHDF1 CBX8 TOR1AIP1 EZR NDUFS1 CHD8 EIF4A1 PAK1IP1 MRPL19 RPL30 PPP1R12A THOC6 RALYL ZCCHC8 SRPK1 PCBP1 RPS3A GNAS HNRNPA3 P4HB NDUFB4 CPSF2 DARS1 MRPL38 SPECC1 SREK1 IARS1 G3BP2 PPP1CB GTF2H2 RPL38 NXF1 SLC25A13 PKP4 FNBP1L MAP4K4 VRK2 TSLIG3B RBMS1 TAGLN2 RSL1D1 ANXA13 CCT3 ORC5 CWF19L1 SLC2A1 BABAM2 MSI2 TOP2B CCDC80 VASP NKAPD1 LSM2 GSR RFC4 SEC24B CHD6 ARPC2 NOP53 CPSF7 CS GNL3L MED15 GPI APOOL ZNF281 MGST3 RPL23A MPHOSPH8 SAP18 FMNL2 CLINT1 RBM6 S100A10 AGK ATP5PB ANXA2 RALA DDOST RPL22L1 KARS1 POGZ GAPDH NT5E PNN CAND1 GTF3C3 RAB8B RNF213 ANKRD11 ARPC1B DBT SRPK2 OSTC BUD31 SAFB HSPB1 HNRNPK H1-5 SERPINA2 IGF2BP2 SCCPDH ZNF24 PAXBP1 RPS26 HNRNPUL2 TMEM33 ABHD12 HNRNPR FLNB RPS18 HMGA2 SCAF8 TMEM41B PCID2 KRT16 IGF2BP1 MANF DUSP11 DDX50 AKR1B10 OAS3 AKAP8L POLR2C CPEB4 PRMT1 LACTB SNX8 ZNF804A SMARCC2 NDUFA6 PRPF31 BCLAF1 VDAC1 PUM2 PRKDC HSPA2 C1orf35 SF3B3 MPG ESRRA WBP11 DECR1 PRPF38A MTA2 RAB35 FRG1 MTDH RBM25 RPS27L DAP3 PABPC1 ZNF609 COX15 ZNF207 COL5A1 EIF3E MDC1 GLYR1 TUBB3 INF2 ZBTB10 CSTF3 DDX3X PAWR PPFIA1 HSPA9 FLG AKAP17A RIOX2 KRT15 DHX35 NDUFA11 DNAJA1 UBAP2 ZRANB2 MKRN2 PRRC2C GTF2H4 SRBD1 DDX49 USP10 ZC3H15 H1-0 HDGF PPP1CA DNMBP XPO1 BAZ2A TBL2 EIF4B AIFM1 LMO7 ATP5F1A PRPF3 AKAP8 ANXA1 SMC3 INTS10 SEMA3C UFD1 DNM2 PRPF8 LPGAT1 SLFN5 RACK1 VIM LEMD2 THOC2 STOML2 SNRPD3 UTP6 CDC27 NDUFA10 MVP SP1 RPRD2 SLC3A2 UBA52 TRIM3 EBNA1BP2 EXOSC10 PARD3 KRT6B GATAD1 ATXN2L LUC7L2 SEPTIN7 SNRPA1 ANAPC4 RPL18A CAPN1 PACSIN2 MBOAT7 BYSL SRSF11 CDC42 KRI1 SEPTIN2 GGH CELF1 ZNF512B COL5A2 INTS5 SRSF9 RBMX ELF1 YWHAE CD2BP2 NOL10 SEC61G SSR4 HIP1 OPA1
Column: pone.0298295.s004.xlsx-Sheet1-Unnamed_3

Genes (1462): SRP9 MLEC CPSF3 TXNRD1 FOXJ3 RAB10 DMTN RPSA ZNF362 CDS2 NAP1L1 PGK1 RO60 DHX15 UBA52 CNOT1 EPS15L1 PKP4 CCT4 CDC27 SLC25A13 STRBP ARPC2 NSUN5 ACAT1 EIF3M RDX HBA1 SUGP2 PALLD SRSF6 HSD17B12 SCAF8 CDC16 MED15 PCBP2 ARPC3 EIF3F DNAJC10 RPL19 MAVS IARS1 PRPF31 PSMC1 LRPPRC RARS1 KRT17 SF3B3 CCT7 LSG1 SUPT6H NCBP2 SEC61B ASPH ACTR1A ABHD12 PCBP1 CSTF2 RPL11 UQCRC1 YWHAG CCT8 PRSS3 AFDN AATF DDX42 ATP5MG TNFAIP2 RPL7 INPP4A PRPF19 ZNF609 SEC61A1 UTP14A MED1 XPO1 TOR1AIP1 UQCRC2 G6PD BICC1 ZBED6 PARP1 G3BP1 CUX1 MTARC2 NUDT21 U2AF2 UBAP2 EIF3G SNRPB EEF1A1 GAPDH SCRIB PHF2 KRAS CYC1 PGD ZC3H18 ALDH3B1 RPS13 CAVIN2 GATA6 CCNK ERC1 SNRPD3 TARDBP CNN3 EIF3I DNAJA3 LDHB PSIP1 MORF4L2 VASP MRPS12 CAVIN1 ALDH1A1 SEC23A CHCHD3 EPHX1 TECR DHX36 SEPTIN8 DBN1 CARS1 LSM2 TSPYL5 DCD MYO15B KRT5 MYL6 BCAP31 PSMA8 RBM33 ESYT1 VPS45 FARSA HSPA1B NT5E MYEF2 RAB5C SLC25A6 FLG2 SLC27A2 SNRPA CHERP AKAP8L DNAH8 TEAD4 LENG8 MAP2 KRT7 RPS2 CS RBM25 CTNND1 RRP1B NDUFA8 SRSF7 GOLGA2 MTCH1 TOP1 DDX47 PRPF4 RPS7 DEK RPL10A NDUFC2 SRP54 GTF3C3 RBM14 RPS16 CCT3 MRPS22 GTF2F2 HNRNPH1 SRBD1 RBM27 EHMT1 SNX9 H1-3 PARP4 ANP32A VCL FAM50A TXNDC5 MGST3 RBM6 HMGB3 UTP20 NOP9 HSPA2 METAP2 STT3B OCIAD1 EIF2A CLTC THOC1 SRSF2 COX6C DDB2 MIDEAS SMARCA5 PPP1CC ELF1 DDX39A ARHGAP12 OSTC ABCE1 RBM47 IKBIP CALM3 NONO ERBIN YBX3 SND1 TPM1 SLC25A5 SLC25A1 DDX3X DDX39B AHNAK2 PLGRKT RALA FUS PHF3 RPL22L1 CDK5RAP3 PUF60 SEC24C RPL28 AP2B1 ZC3H15 MAPRE1 RRBP1 HSD17B4 RPL21 NTHL1 GLG1 MATR3 RBM42 NOC2L THOC2 EIF4G1 PPP1R9B MSH6 STOM RPL27A GLI2 TAF15 TUBA4A LSM12 RPL4 NBN SEC61G BASP1 PSMC4 ANKLE2 NDUFA11 DDX1 HBP1 EIF3L GTF2F1 PNKP MAGT1 RPL22 JUN MAZ C1QBP NOC3L HMGA2 BSG EHD4 DAZAP1 ANK3 MTA1 NXF1 EIF4E2 HADHA APOBEC3C CMSS1 TMED7 ACTL6A SPATS2L CKAP5 CAND1 WDR3 EIF2S1 LARS1 PARD3 IMP4 ZFX CEBPZ ARPC5 SSBP1 RPL34 TRAP1 CBX8 RPL13 PA2G4 RALY KPNB1 KHSRP EBNA1BP2 RFC1 MISP UBAP2L EXOC7 PRPF40A CELF1 ERCC2 DOCK5 ORC2 MTREX CLPTM1L FLNB MKRN2 KTN1 G3BP2 CYP2S1 PPIB SRSF11 RBFOX2 ADD1 LEMD2 MPHOSPH10 ATP5F1B SF3A2 ERCC3 ZFR MDH2 NUCLEOLIN BUD31 ZNF787 CEP89 NR0B1 SART3 MRPS7 DDB1 RPL17 EIF5A RPS4X FRG1 IMMT SFPQ CAV1 RFC4 SUB1 DHX37 API5 WDR33 SF3B2 GPX8 HIC2 PTBP1 TNS3 PPP2R1A SNRPG AKAP17A RNGTT NFIA PAWR KPNA2 MORC4 PAK4 LANCL1 FBL UACA EIF3E NTPCR FNDC3B ASCC2 COX4I1 TIAL1 EXOSC9 PDS5A RPS20 YBX1 EIF3B RNF213 PIP RCN2 PUM1 NUMA1 TGFBI PKP3 BANF1 DDX18 ABLIM3 EIF3D DSC1 USP39 HNRNPD POLDIP3 ITGB4 ARPC1B FMR1 WIZ RPN2 RPL24 RSL1D1 SRPK1 SRRM1 RANBP2 PARN WDR82 PDIA4 KRT8 DNAJB1 PPP1CB GALNT2 PDIA3 ATAD1 PDIA5 EHD1 RPS11 PPP1CA INPP5K RPS19 ACSL3 RPRD2 SUPT16H LIG3 SSB RPN1 ORC3 HNRNPM ZNF512B CD109 ACTN4 TMEM205 SRRT AAAS TMEM41B PATZ1 MDC1 MRE11 BCKDHA S100A13 AQR PDLIM7 RPL32 SRP68 RPA1 KPNA6 ATP5PB CCDC124 NRF1 SRFBP1 VARS1 PPP1R10 FIP1L1 SRSF5 SMC4 DDX23 PSMD12 ZNF598 PABPC4 ZC3H4 CRAT HNRNPH3 PDCD4 LARP1 EIF5B SCYL1 MSI2 RTCB MSN GCN1 STON2 GTF2E2 SRPRA CGGBP1 XRN1 WBP11 MFAP1 CTBP2 RPS3 TJP3 DDX41 SPEN STAT1 FLOT1 MCM5 MANF SRRM2 RBM39 LPP RBMS1 SCCPDH PLOD2 GSN TUFM TAOK1 BCKDK RPL10 UFD1 EIF3J ALDOA ACOT9 SERBP1 RUVBL2 LUC7L IQGAP1 PSMA4 TASOR PPIL4 JUNB GTPBP4 DDX52 B4GALT5 RPS5 ATP5F1C METAP1 RIF1 FUBP3 EIF2S2 ALYREF NUMB ADAM10 DTD1 RFC5 FOSL2 SEPTIN9 RBBP7 HNRNPU EMG1 EEF1B2 HSPD1 ABTB3 H2AZ2 RPS6 ACTA1 TJP1 SNRPD1 LARP7 CYP24A1 CAPZB PUM2 RPS23 IGF2BP2 ARPC5L DARS1 CLASRP SGPL1 LUZP1 THOC3 DDX6 ABLIM1 SSRP1 LARP4 NOP16 ZCCHC8 KRT18 YARS1 ILF3 TSLIG3B ZNF148 FNBP1L HMGB2 ANP32E AKR1B1 ABCF1 NDUFB10 KRT2 AGK ALDH18A1 DIDO1 SMARCB1 HNRNPA0 STK24 ECH1 TRMT1L ANXA1 MT-ND2 MECP2 WRN BRD3 HSPB1 ACTN2 PAF1 CDC5L RPL31 PRKDC RUVBL1 TSR1 PDLIM5 VCP PFKP MCTS1 PSPC1 MTDH SEPTIN10 GLYR1 RPS21 AHDC1 ABCC3 JUP HNRNPAB RTRAF NGDN PHB2 TMEM214 RPL5 RPLP1 EPS8 RBM4B GRAMD1A PSMD4 SPCS1 ATP2A2 EFTUD2 H2BC18 DECR2 RPS24 RPL7A DHX30 NCBP3 MYH10 TIA1 RBM26 RBMS2 PRDX1 GTF3C5 CSDE1 ZRANB2 RAB35 RPS15A SMAD3 TMEM43 EXOC6B DLST NCOR2 UGDH L3MBTL3 CBX4 IFI16 SLC3A2 NUP155 KPNA3 PABPN1 EEF2 DYNC1LI2 CLINT1 SARNP ALDH3A2 RFC3 DIAPH3 NOP2 LUC7L3 YWHAB KLF5 CDK11A CNTN1 DAP3 RAVER1 YWHAQ TBL2 DNM2 ZNF24 HNRNPUL2 SNRPB2 RBM5 RPS6KB2 NME1 RFC2 MAP4 MICU2 C1orf35 YTHDF1 MYO18A TRIM28 CCT6A EZR RAB13 RBM7 SLU7 VEZF1 TFCP2 AKR1C2 SNRPD2 YLPM1 NOL10 ABCC2 INTS6 PRPF38B DHX9 MEN1 ENO1 CHRAC1 KRT9 RPS27 POLR2A POLR1G NDUFA5 ANAPC7 CHD9 RNMT FAM120A RBM45 HSPA5 NFIB RPS28 MGST2 DDX21 MED24 HCFC1 RPL27 IGF2BP1 UPF3B DSP RAI1 SRP72 KNOP1 USF2 NDUFA6 DBT STAU1 NELFCD GNAI2 PCID2 APEX1 CSRP2 TPM4 MYO1B TP53BP1 EIF4G2 RPL23A CCDC50 HNRNPDL TRIP6 DHX38 S100A11 EHD2 MVP TRIP4 CISD2 TOP2A PAIP1 LSM14A PAXBP1 PRSS1 CCAR1 WDR5 RPL14 KRT16 SERPINH1 ZNF281 PRPF8 CHD4 EIF5 ARPC4 SUGP1 ACLY NACA MIA2 FXR1 HDGF CROCC ASH2L POLR1E HP1BP3 RNF40 CCNT1 PHAX OTUD4 CAPN1 DYNC1H1 DNM1 CDC42BPB LDHA EXD2 EMC2 MAP1B RBBP6 RECQL HK1 TNPO1 EEF1G PRPF38A FERMT2 AIFM1 PGAM5 AHCYL1 BAZ1A BMS1 NHERF2 KCTD18 COL5A1 SSR1 PNPLA6 TRIOBP TUBB4A ATXN2 CIRBP CSTF3 DDX27 CAPRIN1 NKAP JAK1 SRP14 DDX46 RPL35 FKBP3 VAPA SLC25A17 RPL38 BMI1 DHX57 SF1 CAPZA2 KIF2A TMEM33 RPLP0 RPL18 DDX55 ETF1 NDUFA12 CENPV DDRGK1 HSD17B11 EMC4 TERF2 CPEB4 CASK SKIC8 MPG PNN HMG20B CALU KRT13 SQOR LMO7 SFSWAP ERGIC1 HSDL2 ACTR8 EXOSC10 RPS25 TMOD3 SAFB2 ITSN2 CHAF1B XRCC6 PRDX5 LPGAT1 PCGF5 CKAP4 ELMO1 TUBG1 YME1L1 RPS8 SLC16A3 FEN1 SMC2 ZCCHC9 XRCC1 QPCTL DNAJC13 KATNAL2 OCIAD2 VDAC3 HMGB1 HSP90AA1 RSRC2 PDCD11 SLC25A3 GTF2I MYOF INO80 POLR2C NCBP1 POP1 ILF2 GPI VDAC2 HMGA1 IK ESYT2 CHTOP MTX1 MACROH2A1 RPL35A RBM15 PHC2 IPO7 RBMX SLC25A12 SNX33 CYFIP1 NOP14 NSD3 HBB HDAC2 SAMD1 RPS12 NDUFA10 CTTN RRAS TJP2 HMGXB4 RBM10 BHLHE40 RPLP2 AFG3L2 PRPF6 EXOC4 ITPR3 RPL29 FTSJ3 RPL23 CD2BP2 RAP2B SMU1 GTF2E1 ALDH1L1 SF3A3 HSP90B1 U2AF1 USP7 ZNF384 MCU SF3A1 DNMT1 RPS14 ORC5 RAP1B AKR1B10 S100A9 CTSD NCALD SLC25A4 USP10 MID1 TRIM25 DNTTIP1 RAD23B MPRIP PSME1 PRPF3 HDAC1 MOGS KIF1C AP2A1 GPATCH1 KRT19 TKT VRK2 PACSIN2 BAZ1B POLR2B ADD3 MBNL1 TRMT10C CANX HNRNPA2B1 PTK2 ILK PQBP1 H2AC20 COL5A2 TAGLN2 CBX3 SEC63 SUFU KRT14 KHDRBS1 HNRNPR TRA2B TRIM4 FARSB ABCF2 EIF3CL NAT10 MTHFD1 ZC3H6 ACTN1 NPM3 ACIN1 TOMM70 ERMP1 BYSL ADNP NDUFA9 NDUFS7 HADHB MYBBP1A DNAJA1 PWP2 PLEC PDIA6 RREB1 DRG1 TFAM ZNF768 RSU1 CTNNB1 LARP4B RAN PDAP1 SET SP3 SPTAN1 KRT10 ZKSCAN1 RPL6 CRYZ NOMO2 NMT1 GNB1 EEF1A2 ATP5MF P4HB GNAI3 NFIC RPL8 CAMK2D IQGAP2 GNL3L S100A10 XRN2 LMNB2 GNAS PLS3 NOP58 ANXA6 STRAP USP48 MYO1C PABPC1 H2BC21 TMED10 POP7 SNRNP200 CACYBP FNBP4 PCLO ARL6IP4 HSP90AB1 SEPTIN7 PRP4K CHD1L KRT1 PTRH2 RCC2 CYFIP2 EIF4A3 TIGD2 PLEKHA6 DHX8 PHB1 LETM1 RBM3 DIMT1 DPM1 HBS1L DNAJC1 TEAD1 RNF20 SLFN5 STARD9 WDR36 PHLDB2 UBTF CPSF6 TSLIG3A GIGYF2 SERPINC1 CEBPB BAIAP2L1 S100A4 NSUN2 SYMPK XRCC5 ATP5PO SUN2 WDR18 TOP3A EIF4G3 MAFG TPM3 TMPO SUPT5H ALB DSG1 TOP2B DDX5 SMARCC2 ZC3HAV1 AGR2 PACSIN3 NCOA5 HACD3 LAMC1 NPM1 ELF2 HLTF FAF2 HDGFL3 RAB11FIP2 RPL36 DDX3Y EPRS1 UTP3 CHLSN CORO1C CPSF1 SPCS2 CSNK1A1 XPC UBP1 UTS2 DNAJC8 PDS5B CHD2 CCDC80 TRAM1 DYNC1I2 SNRNP70 ANP32B LCN1 GSDMA PURB BCLAF1 LYAR H3-7 NOP56 GTF2H2 U2SURP PYCR1 ACACA PLRG1 DDX17 HMOX1 DSG2 TRIM41 RACK1 SF3B1 DDX24 TXN TCEA1 TXNIP RRP1 DDX50 GTF2H1 RBM12B CBX5 HNF4A RBM17 ADAR EIF4A2 EWSR1 RAC1 SEPTIN11 ANAPC4 ZNF326 ANXA4 NDUFB3 DPF2 SYNCRIP DDOST PINX1 MOV10 ATAD3B NIBAN2 EIF1AX STK3 ATP5F1A TMCO1 EHBP1 TPI1 CRNKL1 HSPA8 EEF1D HTATSF1 MSH3 PRSS23 RCC1 SPTBN1 RPS15 SH3BP4 RTN4 CLTCL1 EIF2B4 EIF4B SNRPA1 PURA ANXA2 SLC25A11 DNAJC9 LIMCH1 FLOT2 NDUFV1 HNRNPC KDM1A SAP30BP KRI1 SCAF11 KRT6A OSBPL8 DECR1 GAR1 AHCTF1 RCOR1 KMT2A QARS1 NSMCE3 KRT72 ABCG2 SLC2A1 POLR2E TUBB4B FAM162A SRSF9 TBL3 HNRNPUL1 HNRNPA1 STIM1 CCDC47 KIF4B KHDRBS3 H1-0 RPP25L SRSF1 SIPA1L3 PICALM CDK7 HSPA9 EPHA2 ESF1 RPRD1A HKDC1 HNRNPA3 RNF2 SRSF10 AZGP1 SNRPF MARS1 ZNF638 EXOSC5 CSRP1 EIF2S3 HDLBP AHNAK FLII RAI14 CSNK2A2 SMC3 ELAVL1 RBM15B LRRC59 ALDH3A1 NUCKS1 TSSK4 SRSF4 YWHAZ PARVB APOOL PLCB4 PPIL3 LPCAT4 CFL1 ACTBL2 SETD3 EXOSC2 AKAP8 SEPTIN2 SPECC1 CPSF2 NOC4L RPS9 NDUFS3 LMNA SMCHD1 ASCC3 ZNF691 CSNK2A1 TUBA4B FOSB MRRF RRP12 RPS3A QKI WDR1 RPL26 SOAT1 ATP1A1 RBM8A CORO1B RPL9 POLDIP2 KRT80 CNOT12 ATXN2L PIN4 CDK12 SLTM CAPZA1 RBBP5 MAP4K4 TCOF1 MYO1E THRAP3 TGM2 SCAF4 SAFB CPSF7 RRP8 PNPT1 TRIP12 DKC1 KPNA1 SNW1 RPL12 TUBB3 GLUD1 CCT2 SNRPE LACTB TADA2B AGO2 H4C1 AGPS RPL30 CDH2 UGT1A9 GRB7 GNL3 CSTF2T RHOT1 CTNNA1 ACTR2 EMD PTBP3 RBM4 TFAP2D DDX56 OPA1 NOL6 PRRC2C EIF4A1 RPL37A TFRC PPIA NDUFS4 CTCF EPN1 LBR NCKAP1 FLNA CPT1A FAU CCAR2 FN1 NHP2 NUFIP2 ACTR3 CENPB MSH2 ACADVL MYH9 LSM4 BUB3 RPS17 EML4 TPR TUBB IMP3 RBMXL1 MCM3 NPLOC4 HNRNPLL RPS18 NOLC1 CYCS HYDIN RPL15 NDUFS1 LUC7L2 ALDOC TUBA1A SRC SNU13 PRMT1 UPF1 HNRNPK AKR1C3 BRIX1 MRPL10 DHX16 LRWD1 YTHDF3 UTP4 CD44 EIF3A IGF2BP3 SAMD4B LARP1B TNS1 RBBP4 MT-CO2 CMAS RNPS1 PALM2AKAP2 SSR3 SRSF3 ACTB ZBTB7B SMC1A RPS26 CALD1 VIM YWHAH RAD50 H1-10 RPL3 SEMA3C ACOT13 FXR2 MYL12B SELENOH HNRNPL TRA2A NME2 SSR4 SMARCA1 MAGOH EIF2AK2 LMNB1 BAZ2A NKRF YWHAE INTS14 CLPX PHC3 UFL1 FUBP1 THOC6 KRT6B SNRNP40 KRR1 HNRNPF SPATS2 SART1 H1-5 RAD21 RPL18A CNP OAS3 RPS10 DBNL DAD1 CHD6 VDAC1 CDH1 PKM SUMO3 MKI67 THYN1 HNRNPH2 EMC1 TPM2 IMPDH2
Column: pone.0298295.s004.xlsx-Sheet1-Unnamed_4

Paper: PMC10866488 (part 2 of 3)
